Paper: PMC13765098
Gene lists read by software from the paper's tables and supplementary files (Rummagene). Names were converted to human gene symbols, whatever the organism studied; row order is not kept.

Column: v1.xml-Table_2-Target
Genes (10): HSP90AA1, PTGS2, NFKB1, ESR1, IL1B, TLR4, BCL2L1, STAT3, PPARG, HIF1A
